Paper: PMC3288728
Source: Rummagene, which extracts columns of genes from supplementary tables. Genes are given as human symbols even where the study used another organism, and not in the table's order.

Column: nihms346739.nxml--Unnamed_0
Caption: and MC4R were associated with BMI at or near the genome-wide significance level (P<5×10−8)13 (**Table 1**)  Identified loci associated with BMI variation in East Asian populationsGenePreviously identified BMI lociFTOSEC16BMC4RGIPR/QPCTLADCY3/RBJBDNFMAP2K5Newly identified BMI lociCDKAL1PCSK1GP2
Genes (8): BDNF, CDKAL1, FTO, GP2, MAP2K5, MC4R, PCSK1, SEC16B
